Paper: PMC5107896
Source: Rummagene, which extracts columns of genes from supplementary tables. Genes are given as human symbols even where the study used another organism, and not in the table's order.

Column: srep36985-s3.xls-Sheet1-Unnamed_3
Caption: Supplementary Table S3
Genes (138): ACE, ACHE, ADH1A, ADRA1B, ADRA1D, ADRA2A, ADRA2C, ADRB1, ADRB2, AKR1B1, ALDH3A1, ALOX12, ALOX15, ALOX5, ANG, AR, BIRC5, C5AR1, CA1, CA2, CA9, CALM3, CASP3, CAT, CCNA2, CCR4, CDC25A, CHEK1, CHRM1, CHRM2, CHRM3, CHRM4, CHRNA7, CMA1, CSF2, CTSB, CTSK, CXCL8, CYP11B1, CYP17A1, CYP2C9, DPP4, DRD1, DRD4, EDN1, ESR1, ESR2, F10, F2, F7, FGF1, FGF2, FKBP1A, GABRA3, GABRA5, GLO1, GRIA2, GSK3A, HMGCR, HMOX1, HSP90AA1, HTR2A, HTR4, ICAM1, IGFBP3, IGFBP5, IL6, INS, ITGA2B, ITGB3, ITGB5, JUN, KCNA3, KDR, LGALS3, LYZ, MAOA, MAOB, MAPK14, MAPK8, MAPK8IP2, MIF, MME, MMP2, MMP3, MMP9, MYLK, NCOA1, NCOA2, NOS2, NOS3, NPC1L1, NQO1, NR1H2, NR1H3, NR3C1, NR3C2, ODC1, OPRM1, PDE3A, PGR, PIK3CG, PKIA, PLA2G2A, PLA2G2F, PLAU, PPARD, PPARG, PRKCA, PTGS1, PTGS2, PTPN1, RARB, REN, RXRA, SCN5A, SELE, SELP, SERPINE1, SLC10A2, SLC5A2, SOD1, SOD2, SRD5A1, TBXA2R, TBXAS1, TERT, TGFB1, TGFBR1, THBD, THRB, TNF, TYR, UGT2B7, VCAM1, VDR, VEGFA, XDH

Column: srep36985-s5.xls-Sheet1-Unnamed_3
Caption: Supplementary Table S6
Genes (66): ACE, ACHE, ADH1A, AKR1B1, ALOX15, ALOX5, AR, CA1, CA2, CA9, CASP3, CCNA2, CHEK1, CTSK, DPP4, ESR1, ESR2, F10, F2, F7, FGF2, GLO1, GRIA2, HMGCR, HSP90AA1, ITGA2B, KDR, LGALS3, LYZ, MAOA, MAOB, MAPK14, MME, MMP3, MMP9, NCOA2, NOS2, NOS3, NQO1, NR1H2, NR1H3, NR3C1, NR3C2, ODC1, PGR, PIK3CG, PKIA, PLA2G2A, PLAU, PPARD, PPARG, PRKCA, PTGS1, PTGS2, PTPN1, REN, RXRA, SELE, SOD1, SOD2, TGFBR1, THBD, THRB, TNF, VDR, VEGFA
